Paper: PMC9206690
Gene lists read by software from the paper's tables and supplementary files (Rummagene). Names were converted to human gene symbols, whatever the organism studied; row order is not kept.

Column: HUMU-43-1114-s002.xlsx-Supplemental_Table_1-Unnamed_1
Caption: (i.e. P/LP vs. VUS/LB/B). Of the 102 variants with reportability differences (Tables 1 and **S1**)  Supporting information  Click here for additional data file
Genes (30): ACTA2, APC, BRCA2, DSC2, DSG2, DSP, GLA, KCNH2, KCNQ1, LDLR, LMNA, MLH1, MSH2, MSH6, MUTYH, MYBPC3, MYH7, MYL2, MYL3, PCSK9, PKP2, PMS2, PRKAG2, PTEN, RYR1, SCN5A, TGFBR2, TNNI3, TNNT2, TP53

Column: HUMU-43-1114-s001.xlsx-Supplemental_Table_4-Supp_Table_S4_Breakdown_of_not_reportable_concordance_reportable_concordance_and_reportability_discordance_by_gene
Caption: and MYH7 (9 variants) accounted for the most differences in this disease area (Table **S4**)  Supporting information  Click here for additional data file
Genes (59): ACTA2, ACTC1, APC, APOB, ATP7B, BMPR1A, BRCA1, BRCA2, CACNA1S, COL3A1, DSC2, DSG2, DSP, FBN1, GLA, KCNH2, KCNQ1, LDLR, LMNA, MEN1, MLH1, MSH2, MSH6, MUTYH, MYBPC3, MYH11, MYH7, MYL2, MYL3, NF2, OTC, PCSK9, PKP2, PMS2, PRKAG2, PTEN, RB1, RET, RYR1, RYR2, SCN5A, SDHAF2, SDHB, SDHC, SDHD, SMAD3, SMAD4, STK11, TGFBR1, TGFBR2, TMEM43, TNNI3, TNNT2, TP53, TPM1, TSC1, TSC2, VHL, WT1
